Paper: PMC11493679
Source: Rummagene, which extracts columns of genes from supplementary tables. Genes are given as human symbols even where the study used another organism, and not in the table's order.

Column: 41388_2024_Article_3148.nxml-Table_1-Unnamed_0
Genes (23): ATM, BRCA1, BRCA2, BRIP1, EME1, FAS, MCM7, MRE11, POLD2, POLD4, POLE4, PTTG1, RAD50, RAD51, RAD51B, RAD54B, RAD54L, RFC3, SSBP1, TCEAL1, TEX15, TOP3A, XRCC3
